Paper: PMC12286171
Gene lists read by software from the paper's tables and supplementary files (Rummagene). Names were converted to human gene symbols, whatever the organism studied; row order is not kept.

Column: epigenomes-09-00024.nxml-Table_4-Chr
Genes (29): SETBP1 HAPLN4 ZBTB20 ZNF227 BFSP2 ASB6 RGS10 CELF2 FARSB SLC12A8 CARS1 COL20A1 PTK2 CMIP ADAM12 ANKRD11 AKAP13 RBMS1 OSBPL10 ADARB2 NOS1AP SLC11A2 DOK2 ATP2B1 TPK1 GRIK2 FARS2 ST7 ZZEF1
